Source: Rummagene, which extracts columns of genes from supplementary tables. Genes are given as human symbols even where the study used another organism, and not in the table's order.

Genes (190): RANGAP1, GREM1, FMNL1, NR2F2, CTSB, ADSS2, ARHGEF2, CD24, ACTC1, NFKBID, TUFT1, EIF5A2, MAFK, NCEH1, LIMD1, MYPN, FGF2, NHSL3, EPG5, ECT2, DAB2, STK40, TFAP2A, TGFBR1, USP36, MYLK, SYNJ2, FBXL13, DBN1, TMEM41B, P4HB, CDCP1, AJUBA, TNIP3, NRIP3, GALNT12, LMNA, SNX18, DTX2, PRR11, NAT14, STK38L, SMAD7, UXS1, MSC, LASP1, VIM, MMP14, ATP8B1, BTD, GLIS2, LAYN, GCH1, SLC11A2, URGCP-MRPS24, ESYT1, DGKE, ATP13A3, BCL2A1, IFFO2, CPA4, FIBP, TMEM217, PLK2, GBP2, ABL2, NABP1, C12orf75, SEC22B, MAP2K3, RAB30, USP43, FOSL1, SPECC1, BST1, ATP8B2, URGCP, PLEKHF1, HOATZ, SMS, ITGB8, OR51B5, DUSP14, HERC4, PRKCSH, BMAL2, LRP10, EHD1, ELF4, ZBED11, GTF2F2, HMGA1, AXL, FKBP14, CD274, CAVIN1, MISP, PLXNB2, MRNIP, CD70, RAB5B, SOAT1, KRTAP2-3, TNFRSF9, LRRC17, CHMP4B, GPRC5A, LMO4, BACH1, TP63, TMEM231, TRIM25, PTPRC, AGRN, KRT17, MALT1, CBR3, TTLL10, CPA2, PTP4A2, NFIL3, NEDD4L, KIF1C, CD276, HK1, EREG, TMEM237, XPO6, PHF1, STX6, CMTM7, DNMT3B, CEP135, HAPSTR1, SINHCAF, SMOX, ERCC2, FBXL5, PHLDB1, ADGRG1, COMMD7, HBEGF, HK2, PFDN1, PLEKHG3, ALDH1B1, LRRC1, ARID5A, TPM1, MRGPRF, PLAUR, UGDH, EHBP1L1, ZC3H7B, APOL6, SMURF2, MEOX1, YWHAG, KIFC1, DSTN, PAFAH1B2, RNF8, AZIN1, NUAK1, CHI3L1, ITGA3, SECTM1, FSTL1, ARL5B, NMT2, APOLD1, ACO1, TNFAIP2, MAP3K7CL, CRYBG2, ABI1, MRPS24, DSE, DCAF11, SULT1A4, PKM, COLGALT1, RNF168, MSL2, SLC7A5, BASP1, NOCT, TRAF1, NAV3, CNN1
Column: 41467_2025_57693_MOESM6_ESM.xlsx-Genes_TNFDex-vs-TNF_Down-Gene

Genes (427): SIX2, NEDD4, TSC22D3, CDC42EP3, IGFBP2, ALOX5AP, TTI1, MAP2, TMCC3, FOXN3, PRICKLE2, GNG7, SMIM3, SGPP2, LIFR, AGFG2, PMAIP1, NAP1L1, FOXO1, TRIM22, SEMA3C, IRF2BP2, KLHL4, LTBP1, DYNC2I1, KIF13B, BCL2L1, NPR3, ENTPD6, LAD1, EPB41L4B, ANKK1, FGF16, DUSP1, RIPOR2, HOGA1, SPOP, TOP1, SLAMF8, PIK3R5, LDHA, FAT4, CDKN1A, POU5F1, TIAM1, SLC7A14, PACSIN2, ECPAS, SUGCT, KRT5, TANC1, P4HA3, KLHL5, SLC25A18, SERPINE1, NRIP1, AMD1, NEDD9, B3GNT5, RERE, RANBP17, SPDYA, CYRIA, TMEM164, IL1R1, ANKRD29, CYP19A1, HS3ST1, BCL6, CTSD, TENT5B, SCEL, IGFBP1, MLPH, EBI3, TIPARP, KLF4, CSF3, ETNK2, MT1M, PTPN1, PTX3, ZFAND5, BAG3, SCNN1A, MTFP1, PPME1, WNT5A, PLXNA2, SLC22A4, RUNX2, TG, SDK1, COQ8B, FHOD3, S100A10, SERPINA3, ABLIM2, ALDH1A3, FNDC3A, TBC1D8, STXBP5, SH3RF3, USP2, GAB3, CLEC16A, ELL2, SP110, SAP30, GRAP, IP6K3, GDF6, SEC14L2, CCDC181, BEST1, KCTD3, RAB20, STOML1, ADRA1B, OLAH, TGFBR3, PLAC1, SACK1A, CERS6, GSR, NOTCH2, NOTCH2NLC, PRDX6, PHLPP1, KLF9, MMP25, PRKCH, BAIAP2, ZMYND8, LDLRAD4, IRAG1, PLB1, SAA2-SAA4, DTWD1, BMP1, CHST7, CAV1, GSAP, SLC38A4, PDHA1, FOXO3, FHL1, ATP2B1, KCMF1, ZEB2, NEBL, DSEL, PLSCR1, SPMIP2, ATP1A1, TNFAIP3, DPYSL2, PKP2, HEG1, STON2, WDR88, PER1, KDF1, P4HA2, CSNK1D, CNKSR3, NDFIP2, UBALD2, CPD, LRRC8A, PDK4, ADAMTS8, SLC39A11, NUDCD1, EDN2, ATP2B4, WASF3, MMD, VCF1, ASAP2, SHISAL2A, PFKP, ZFHX3, SERPINA1, SLC16A12, PAG1, IRS2, CXCL6, FGD4, IL6ST, HECTD2, ERRFI1, HSF2BP, PTPRM, GGT5, MT1X, HMGA2, C11orf91, MT2A, DGKH, FOXC2, RGCC, TEX2, CPM, IFITM10, EGFLAM, MLIP, CRACDL, EIF2AK3, DNAJC15, PALM2AKAP2, CCDC126, SLC38A1, DENND3, TMEM156, PPTC7, GRAP2, SHB, ATP13A2, PPA1, CD109, GPC1, ABLIM3, KDR, PXDN, TENM4, GLUL, DCUN1D3, RSPH1, RNF149, LHFPL2, NFIA, UBE2O, VSTM2L, CAV2, SGK1, JPH2, MYT1, SH3TC1, TSC22D4, MYO1B, STC1, AKNAD1, NDRG1, SLC22A5, SLC19A2, DECR1, TGM4, AREG, DACT1, CMKLR2, RPRD1B, CFLAR, ARMC12, ARMC8, HIP1R, EPB41L5, RFESD, ANGPTL4, TPRA1, PML, BATF, ZNF57, FDX1, PDZD8, CEBPB, ITGA10, S1PR3, YWHAQ, NUDT4, ONECUT3, STOM, KCNB1, TFCP2L1, KRT8, SLC39A14, GAS1, ITGB4, SEPTIN11, USPL1, ZNF189, DUSP6, HIPK2, HIF3A, LAMB4, TXNIP, BBS10, ZNF366, NT5DC3, ITGAV, MAOA, MBOAT2, UGP2, CA9, LAMA3, DDIT4, ZDHHC9, KCNIP3, PLEKHF2, CST3, ARHGAP26, MSANTD2, PPP1CB, TGIF1, NPAS2, TSC22D2, ZC3H12C, ARHGAP18, HAS3, TLR2, CPEB4, IL1R2, GCLC, OSR1, SORT1, NEXN, SLC26A2, ARHGAP24, APBB2, GRAPL, IRAK3, MRPL33, NOTCH2NLR, ALCAM, CLK4, TMEM245, TRNP1, CD59, ANKRD1, ZFP36L2, DNAH11, TGS1, PDLIM1, PPP2CB, ZBTB16, WBP4, EPS8, CCL20, LOX, SSX2IP, PRRG1, SRGN, XIRP1, ST3GAL1, ESAM, CTDSPL, SLC7A8, ITPKA, NUDT13, TIPE3, IGFL4, SLA, SLC35F2, FAM53A, SLC35F5, CAVIN2, PYGB, IGFL1, NKPD1, PLEKHA7, CASTOR1, MAP3K6, GCNT1, ITGA5, CRYBG1, MT1E, FNIP2, ABHD12, CPNE7, TJP1, TLE1, PXYLP1, DCLK1, ARID5B, NIN, NFKBIA, PLCE1, ELF1, SLC46A3, TOX2, HHIP, FLVCR2, BIRC3, RAPGEF2, NAV2, EPSTI1, RIPK4, ADGRG2, ST3GAL4, ABTB3, ANKRD33B, ADAMTS15, OXSR1, FKBP5, LMCD1, FBXO32, ASAP1, RAB8B, ZFP36L1, KLF15, SPATA13, MCF2L2, CPLX2, ARHGAP25, EYA2, PLIN2, GAS2L1, JAK1, DCBLD2, RPS6KA2, FAP, CHST3, ACSL3, ITGBL1, SPINK13, PGF, SPATS2L, PTGER2, FOXL1, SAA1, KRT7, PANX1, ITPKC, FNDC3B, ACSL1, SEC14L1, GLIS3
Column: 41467_2025_57693_MOESM7_ESM.xlsx-Trunc_Dex-vs-veh_Up_padj_0_05-Unnamed_6

Genes (155): LGALS1, GJC2, MAFK, ENG, FIBP, C21orf91, TNFAIP2, EFEMP2, STX6, LETM2, PLK2, HBEGF, RIPK1, NT5E, NABP1, EPPK1, HMGA1, MEST, CNN1, BST1, KRTAP2-3, SMAD7, CDC42EP1, BACH1, AZIN1, EHD1, AGRN, COTL1, TP63, CUBN, AMIGO2, ARHGEF5, PLEKHG3, FXYD5, CHMP4B, RHOF, DAB2, ENC1, BMAL2, ERF, CKAP4, LAMB3, NGF, SERTAD2, TMEM63B, STX10, KCTD4, BTD, CD276, IL6, TRIM25, MMP2, VASN, MSC, LIF, C11orf68, SYNJ2, TUFT1, PITPNM1, AJUBA, PDP1, GCNT4, URGCP-MRPS24, GRPR, SIRPB1, TFAP2A, ARID5A, SYT2, SMS, ACTC1, BHLHE40, PLEKHO1, ALDH1B1, SLC7A5, GREM1, SMURF2, MMP14, IGFBP3, MAP2K3, GLIS2, LXN, LAYN, PHLDB1, PKM, HYI, PADI1, FLOT1, VXN, WNT7B, EFNA1, STK38L, EVI2A, FMNL1, MNT, IFFO2, PLAU, PTPRC, EREG, GPRC5A, TNFSF9, QSOX1, VIM, UGDH, TMEM95, ARNT2, HOATZ, COL15A1, RAB30, TMEM217, ELF4, KRT33B, ID3, DUSP14, RNF11, ELF3, PMEPA1, HES1, ALPK2, FST, CPA4, IKBKE, ZBED11, SMOX, CGN, NAB2, NR2F2, PCED1B, TRAF1, KRT17, FOSL1, SREBF1, CDH5, CHI3L1, RAB32, RHBDF1, ITGA3, GBP2, MAP3K7CL, GNL1, MISP, TAGLN2, TGFBR1, PPP1R18, TINAGL1, NINJ1, SPECC1, KRT23, TOM1, NANOS3, NUAK1, HERC4, DNMT3B, PLXNB2, BCL3, CYP24A1
Column: 41467_2025_57693_MOESM7_ESM.xlsx-Trunc_Dex-vs-veh_Down_padj_0_05-GeneID

Genes (93): NT5E, AP3M2, ABHD4, ZNF57, RCN2, TCTN2, POLR3H, ASB7, PWWP3A, DNAAF10, SSX2IP, C19orf12, PPT1, SH3BP5L, RCBTB1, MR1, HDGFL2, ASB13, F2RL1, GUSB, AUNIP, AKIRIN2, VSTM2L, JKAMP, MAP7D3, HEATR3, ZNF114, PYGB, NUDT13, UBXN8, ATP5F1A, FLVCR2, SFXN4, IFT22, KDF1, ZNF696, ABTB3, VSIR, ORC1, DNPEP, CC2D1A, HOXB3, SS18L1, NTAQ1, CEP20, PDK4, UBXN2B, VLDLR, PEX6, CTSD, ATP13A2, MED25, TLR3, PPIL3, SNRNP35, RNF8, GCLC, ACVR1B, CASP4, PRIM1, SEMA3F, TRAF5, CAVIN2, TMEM219, FHL1, NUP42, NDUFS8, ARPIN, CERS6, ARHGEF39, THYN1, DACT1, SLC16A14, DAD1, RNASEH2A, UNC93B1, TCFL5, AGFG2, PHAF1, ZKSCAN4, CA9, LSM14B, INKA2, BCKDHA, PGF, USP2, DPCD, C1orf198, EXOSC5, TMEM250, TNS2, IFT25, ZNF398
Column: 41467_2025_57693_MOESM7_ESM.xlsx-Trunc_TNF-vs-veh_Up_padj_0_05-GeneID

Genes (613): RANGAP1, HNRNPC, CAV1, SLPI, ELOVL5, TNFRSF10C, COL5A2, C11orf68, ETS1, PGM3, SLC30A7, C3orf52, RNF19B, CHD4, EPPK1, SOX7, PIK3CD, HINT3, PIK3R5, USP53, CD70, RBMXL1, SERPINA6, FBN1, IFNGR2, CAMK1G, MEAK7, ZC3H12C, APOBEC3B, TAP1, GPX4, NRP2, NRAP, EFHD2, RELL1, PHLDB2, MICAL2, BTG3, MAML2, FGF2, CKAP2L, SLCO3A1, CARD14, OSMR, SPSB1, TWIST1, AGRN, WTAP, REN, B3GNT5, UPP1, PLXNC1, SQSTM1, TRABD2A, CFLAR, HPCAL1, PRR20G, APOLD1, RNF144B, SYCP2L, COTL1, ASB2, PLK2, EDN2, PAX8, ICAM5, IRAK3, EIF4E3, DENND3, FOSL1, BCOR, HIVEP1, TNFRSF10B, S100A4, MYBL1, SERPINA3, NINJ1, PPP4R4, PLAU, JUNB, TIFA, TGM4, EFNA1, MFHAS1, MMP25, ITGAV, TMEM95, CHMP4B, SYNPO, ZNF385A, ACAT2, TNFAIP6, SLC9A8, EXT1, PNMA1, ARF1, SAMD4A, MRPL14, IGFL1, COL7A1, SERPINB2, ASAP2, PARP1, TMIE, SAA2-SAA4, VEPH1, DRAM1, SLC50A1, TIMM17B, ANXA8, BCL2L14, NGF, UBASH3A, XBP1, ZNF366, PPP1R15B, NCR3LG1, CYTH4, SEMA3C, LGALS1, CMSS1, LHFPL6, BTBD19, MRPL24, SLK, RARRES1, ICAM4, C1QTNF1, APOBEC3A_B, KBTBD7, STARD13, CD34, SERPINE2, NOD2, CDYL, TMEM106A, HSPG2, PLAGL2, BID, SCTR, CIITA, HORMAD2, PIM3, EXOC3L4, BDKRB1, ZC3H12A, RAB3IP, OPTN, KCNJ15, TNFAIP2, CDKN2B, SMAD3, MAP2K3, PNRC1, LYRM1, TMEM265, NAMPT, CXCL6, CD83, PTGFR, NIPAL4, NCOA7, ZNF620, NUAK1, SBNO2, SMOX, IL18R1, CSRNP1, STX1B, ZNF670, SLC39A1, SLC39A8, PALM2AKAP2, GPR37L1, SDCBP, CNOT12, LOX, UMODL1, NFKBID, NIN, DUSP3, IFFO2, FNDC3B, DUSP5, GLIS3, SLC35B2, CEP83, FILIP1L, UAP1, NFATC1, SLC39A14, ATP2B4, ALCAM, MOB3C, AHR, MEX3B, BMAL2, SVIL, WBP2, IL7R, NFKBIZ, ZNF697, RAB34, MRGPRX3, SLC43A3, SOD2, BCL2A1, RND3, HSPB8, SOX4, CYB5D1, REPIN1, IL6, ICAM1, HIVEP2, MYH11, METRNL, LYRM4, INHBA, PDLIM4, ACKR3, PGM2, NFE2L2, HAPLN3, DSE, BASP1, CXCL1, AKR1B1, ITGB8, TMEM63B, GPATCH2L, KLF10, CFB, STX4, HLA-B, FOXP4, EMP3, DNAH17, ITPKB, ALPK2, APLF, SLC12A7, MSN, COL27A1, GYPC, HDGF, TSC22D2, SAT1, STRA6, KCTD11, DNER, TP63, MTURN, CTRC, TRIM47, TP53BP2, TNFAIP1, HLA-A, CXCL5, ADTRP, TNPO1, FAM43A, TGFB2, DEPP1, UGP2, NFKBIE, MARCKS, PLEKHA1, GRAMD2B, B4GALT1, LRRC1, CDH13, ARMC5, ERN1, MYC, FGF5, KDM6B, GORAB, CLEC2D, GEM, CNKSR3, PSMB8, PATL1, TRIP10, FLRT2, SMURF2, SLIT2, ADAM12, TMEM88, CTSC, ATP2B1, CCL2, ACTN1, SLC31A2, ADAMTSL3, STARD10, SNRPA1, PLLP, CALD1, C9, DCLK1, CANT1, NALCN, MAGEC1, NFKBIB, UTS2B, DSP, ASCC2, ALS2CL, MMP20, ABTB2, STOML1, IRAK2, BTN2A2, FOXL1, MXD1, CTSS, C11orf96, LOXL1, IL1B, REL, CD72, SRFBP1, G0S2, CXCL2, FLOT1, JAK1, NOCT, POLR1H, PLOD2, DDX3Y, C11orf91, SOCS3, CCL20, ZBTB38, MC1R, TMEM217, N4BP3, TNIP1, CLK4, ATP13A3, TAF4B, KLHL5, IKBKE, BACH1, CXCL3, CD96, MSANTD3-TMEFF1, FAM186A, EPHA2, HOATZ, SEMA4D, CYB5A, SERPINB8, ZBTB21, APBA3, ZNF267, ZFP36L1, GBP1, VPS37C, PPP3CC, TMBIM1, BCL9L, CSF1, COXFA4L3, S100A11, SAA1, CYTH1, CASTOR1, FAS, PANX1, TNFRSF9, MEFV, ANXA5, ZCCHC17, SFR1, DMXL2, BCAR3, GBP2, SAA2, EBI3, LRRC49, AK3, GBP3, CSF2, ANLN, ZNRF2, LYPD3, CYLD, PSG6, KYNU, CSF3, HELB, SDCBP2, DGKI, TRIB1, SLC25A37, B2M, SLC25A51, ETS2, SLAMF8, SLC35H1, TNC, AP1B1, ARHGAP22, TMEM72, USP43, TGIF1, CCNL1, TM4SF1, RIPK2, NFKB2, C3, OSER1, RWDD2A, ANKRD33B, IFIH1, SHB, PITPNB, STAT5A, ITPR2, CLDN1, ART4, SGPP2, S100A10, VNN1, NFKBIA, G3BP2, TNFRSF10D, PVR, DNAJB6, CXCL8, ROBO4, EGFL6, IER3, MSANTD3, PDGFB, SIX5, CCDC50, TAGLN2, PTPRK, EYA2, EPAS1, SLC7A5, FIBP, DHRS12, HDAC9, ESM1, PTX3, ITGBL1, ZBTB5, ELOVL7, MAFF, BHLHE40, HAND1, LACC1, RHCG, PLA2G6, CYFIP1, FSTL3, OLR1, NFKB1, EFNB2, ZBTB10, PDP1, CHIC2, PTTG1IP, GFPT2, CPEB2, PPP1R15A, HLA-F, IL1A, POU5F1, ANXA7, TBK1, SLC5A1, DUSP6, CHST15, UXS1, SOX9, GLP2R, ACO1, TNF, ELAPOR1, RHBDF1, IFNAR2, SERPINA1, TNFAIP3, SALL4, CEP135, LAX1, PSMB9, FTH1, RIGI, SMS, ADGRG1, PRNP, SORBS1, IRF1, ALDH1B1, EGFR, SDC4, ECE1, KLF7, BIRC3, PID1, TRAF1, IFIT3, BAMBI, CD276, ARL5B, CRIM1, AMOTL2, AMIGO2, VXN, TMEM52B, DCUN1D3, NUAK2, HNF1B, SQOR, PLK3, EREG, CSGALNACT1, JMJD6, TNFSF14, PHKG2, BTG2, JPH2, DNM3, HFM1, GSAP, RAP2C, CSRP1, TRAF3, PSTPIP2, MTMR1, TENT5B, FRMD6, GPR108, ASAP1, COL15A1, NOTCH2, GPR176, RASSF4, LGALSL, LRRN3, GCH1, CD9, EHD1, PPP1R2, RNF145, CREB5, TAB2, AKAP13, LAMB3, RAB32, RGL2, ADAMTS3, CXCL10, SAV1, TCHH, IL32, IL2RA, ZFY, ZFP36, CCDC71L, PIEZO1, SERTAD2, MUC1, LIMD2, STAT6, TMEM156, GATA6, CDH5, TES, ANXA3, TNFAIP8, DDAH1, NEDD4L, ADSS2, FOSL2, MACC1, PAPSS2, ELF3, SCARF2, NNMT, CD47, EDN1, RCVRN, ADHFE1, C18orf63, SLC2A6, TJP2, ABR, ZFAND5, SPHK1, TMCC2, BIRC2, PCED1B, FAM20C, ALDH2, DNAJA1, LIF, TLR2, MGAM, MSC, SYS1, HIBADH, CD44, EDNRA, BOD1, AZIN1, CDV3
Column: 41467_2025_57693_MOESM7_ESM.xlsx-Trunc_TNF-vs-veh_Down_padj_0_05-GeneID

Genes (517): GPR87, TSC22D2, ARHGAP18, RERE, TOP1, TOX2, TIAM1, CHST3, DUSP4, SLC38A4, ARMC12, KDF1, TACC2, ZMYND8, ACOT8, GUSB, MAP7D3, NUDT4, ENDOD1, COQ2, MND1, TIGD2, KLF15, GRAP2, ONECUT3, MT1M, NOVA2, GPRC5C, GSTO2, TLE1, PEDS1, PER1, CYRIA, PLIN2, EPS8, DUSP28, SEC14L2, SLC22A3, ENTPD6, FRS3, ADGRG2, DGKH, TRIB2, KCTD1, CCDC80, SH3TC1, EYA2, ABLIM3, FKBP5, ZNHIT3, ATP1A1, POLR3C, ZSCAN12, IFIT5, PRRG1, RHOBTB2, CERS6, SLC22A5, KY, SYT8, GRAPL, SMPDL3A, HECTD2, FNDC3A, LHFPL2, SLC37A2, RFESD, SLC7A14, TSPAN3, PYGB, INKA2, LDLRAD4, COL21A1, GOT2, GCLC, ENOPH1, WDR54, SPACA9, BMP1, AKAP11, MT1X, EXOSC5, CEBPB, DACT1, RGCC, SP110, ITGB5, TRIM35, DUSP23, RGS19, SLA, TNS2, RHOBTB3, DAD1, SH2D6, SPRY2, OSR1, SLC38A1, ADGRF4, ZNF189, CISD3, MZT1, ZNF334, GPAM, PTPN14, GNG7, SFXN4, TCN2, PLPP4, MSANTD2, TRNP1, KLHL31, PPTC7, MRPL33, TSC22D4, FDX1, RPRD1B, AGPAT5, TMEM43, GCNT1, TNS4, MAOA, BBS10, ANKRD34A, SPOP, ITGB4, BCAP31, KDR, ADRA1B, CDC42EP3, PPT1, ZFAND5, SDHA, CRACDL, ABLIM2, LAMA3, LTBP1, CASD1, NEBL, GLUL, ARID5B, FGD4, ZNF287, SLC16A14, ANGPTL4, FOXN3, NKPD1, OLAH, ABHD4, NPR3, PPME1, FAM53A, WDCP, ARHGAP24, IRX2, AKNAD1, CAVIN2, USP2, ALOX5AP, SH3RF3, PXYLP1, FRZB, RIPK4, WDR91, SHISA2, VSIR, SLC26A2, PLAAT3, IRF2BP2, TIPE3, STC1, TMEM61, ZNF354A, RAB20, BCL2L1, HMGA2, IL1R1, NIBAN2, FAM199X, PFKP, ATP13A2, PDHA1, PDK4, SHISAL2A, GAS2L1, MBOAT2, HDAC7, THYN1, ELF1, IRS2, HOXB3, ANKRD29, AREG, ZBTB16, FOXO3, ATG3, ATIC, DYNC2I1, DNALI1, TMEM245, FIGNL1, CPNE7, NCKIPSD, PAG1, ARHGEF39, CDR2L, SLC14A2, CST3, TFCP2L1, CFAP95, PCGF5, CHST10, CKLF, PDZD8, EPB41L4B, ANKRD1, SLAMF8, LRRC8A, KAT14, TXNIP, CCDC107, CDC20, BBS2, PLXNA2, CSNK1D, DHX58, KIF13B, ITGA10, SACK1F, ALDH3B1, HEG1, TBPL1, HIP1R, PEX11B, ITGBL1, KLHL4, NT5C1B-RDH14, KCNB1, GPC1, PTPN1, MEAF6, TTI1, KRT8, HRK, SLC22A4, CTSD, TMCC3, LTBR, LDHA, ATOH8, CDS1, CMKLR2, IL1R2, SACK1A, ZNF396, ZNF57, IFITM10, PXN, SCNN1A, NRIP1, MT2A, TSPAN5, PANK1, MRPS23, AGFG2, BEST1, TEX2, PEX1, INPP5F, JADE1, TMEM129, KCTD3, SAXO6, PRCD, C1orf116, DTWD1, FIBCD1, HS3ST1, PROSER2, SIX2, TRAF3IP2, PLSCR4, MCMBP, SLC16A12, NUDT13, TGS1, DNAH11, ZFHX3, ROR1, SSX2IP, SPATA9, ABHD5, TG, NEXN, CTDSPL, MYT1, SAP30, ACSL1, GAS1, METTL5, BCL2L11, SLC9A3, BAIAP2, HADH, DDIT4, TENM4, TMEM164, SMIM3, MLIP, PEX11A, KCNIP3, MTNAP1, SEC14L1, SLC19A2, TCAF1, FAT4, IFT25, RP1, CLDND2, CCDC126, LIFR, MAP3K6, TBL2, IRAG1, EPSTI1, CSTF1, MYL2, MLPH, CPM, WASF3, PYCR3, UBE2L6, ESAM, VSTM2L, PRICKLE2, CD109, ETNK2, XIRP1, CYGB, TIPARP, HIPK2, PGRMC2, DSEL, HSF2BP, TRIM22, EGFLAM, POLR3H, KRT7, CA9, NDRG1, BMF, TMEM250, SCEL, MLKL, SH3BP4, TAF5L, PDE4D, MT1E, NDFIP2, ZBTB7B, ARSA, CPLX2, LRIG3, CCDC181, GSR, IQGAP2, SPATS2L, CKLF-CMTM1, SLC25A18, VIPR1, TBC1D8, ZMYND19, TNNT2, SPMIP2, COX11, PLAC8, USPL1, FBXO32, GSDMD, ECHS1, HMGB1, TK2, NET1, PLXNB1, MAP2, VCF1, DPYSL2, RPS6KA2, KIAA0825, IFIT1, YWHAQ, POLR2G, GRAP, RANBP17, MMD, BATF, HOXB4, NFIA, PPP1CB, UBALD2, PXDC1, RIPOR2, C5orf22, STK24, FOXN2, MCFD2, LMCD1, LNX2, KLF4, CCDC25, GALK1, TTLL5, RUNX2, ZDHHC9, GOT1, DECR1, ARMC8, PACSIN2, CMKLR1, HTRA1, COQ8B, IL19, LAMB1, ST3GAL1, LACTB2, SLC46A3, PEAK3, TRAM1, TRMT6, ARHGAP12, ZNF419, LRRC42, NUDCD1, CDADC1, SLC45A1, C1orf198, S1PR3, HOGA1, FASTKD3, KCNJ6, JKAMP, NT5DC3, CPEB4, UCP2, APBB2, P4HA3, LBH, MGARP, VLDLR, TCAF2, AMMECR1, SPATA33, TNFRSF21, PEX6, SHARPIN, CCN4, CHCHD4, FLVCR2, STOM, ZNF778, GTF3C6, DDR1, FOXO1, IP6K3, ERG28, PRKCH, HAS3, HS3ST3A1, PPP2CB, CSF3, GAB3, ALDH1A3, FHL1, GGT5, AMD1, RDH14, HID1, SLN, MFSD2B, ZNF281, IGFBP2, TMEM218, SPINK13, IL17RC, JDP2, PLB1, FHL3, ACSS1, MOCS1, GDF6, ESYT2, ZFP36L2, HHIP, FHIP2A, ETFB, PLSCR1, BAG3, ZFP36L1, DNAJC15, BMP8B, PGF, ASB7, CPD, CAB39, WNT5A, RAPGEF2, ZKSCAN4, ABTB3, AP4E1, STON2, UBE2O, TSC22D3, HIF3A, CDKN1A, STRADB, ADAMTS8, IGFBP1
Column: 41467_2025_57693_MOESM7_ESM.xlsx-Trunc_TNFdex-vs-vehUp_padj_0_05-GeneID

Genes (865): GNA12, ZBTB5, TIMM17B, MYOF, IFNAR2, PRR20G, APBA3, PLAU, CNN1, PIK3R3, PITPNB, NOTCH2NLC, MAFF, TAGLN2, BTG3, TAP1, CHD2, EHD1, FBLN2, NANOS3, TMEM132A, NFKBIB, LGALSL, CTSC, MYBL1, GPR176, NR3C1, DGKI, STX4, RPS6KA3, ZFY, AKT3, AHR, VNN1, ACO1, BRD4, ASXL1, CDH13, FRMD6, DNASE2B, IFNAR1, ICAM1, HMGA1, LTB, DAXX, INSIG2, FTSJ1, PHLDB2, NT5C2, ZNF655, NRG1, PDGFB, COL12A1, BST1, DNAJB6, AOAH, MACF1, HNRNPC, LDAF1, GCH1, BIRC2, EPAS1, CD44, BFSP1, LETM2, AZIN1, FRMD5, DNM3, MYLK, LYPD3, MRPS24, COL5A3, CYB5D1, STK10, SAV1, CLEC2D, ARNT2, PDP1, LSS, MYO10, MPP4, PHLDB1, LIMD2, ADAMTS3, APOBEC3B, SCN1B, LAYN, ASB1, TFAP2A, ADTRP, UMODL1, ACTC1, SERTAD2, DSTN, TRIM8, EPHA2, ACTN1, TBC1D10A, SQOR, AP5Z1, SVIL, HBEGF, PCED1B, S100A4, CDH5, GALNT2, TOM1, CXCL3, NOD2, PFKFB4, SGIP1, NOCT, QSOX1, C3orf52, UPP1, ANXA8, ZBTB17, ARHGEF5, PLK3, PTPRC, CDCP1, TIFA, TNIP3, FSTL1, REL, DRAP1, CD83, SYT2, TMEM237, UNKL, COXFA4L3, DPF3, CSGALNACT1, BBC3, ABI1, USP24, FOSL1, ITGB8, TMEM88, PHF1, N4BP3, LIF, TNIP1, GRAMD2A, NMT2, PRR14, GBP2, CDA, DNMT3B, SDCBP, ZFP57, G3BP1, NFKBID, GREM1, ALDH1B1, MRPL14, MTMR3, TGFB2, CCDC50, GTF2F2, CHST15, SPSB1, BHLHE40, SLC6A7, TLE4, OLR1, CDK7, BASP1, SQSTM1, HIVEP2, KIF1B, RASEF, AP1B1, DAPK3, PLAUR, MSC, SOD2, SERPINB4, RGL2, SH2D3A, RARRES1, SNRPA1, CCDC93, SLC39A1, USP36, METRNL, TENM2, SOCS3, PAX8, SMS, PIK3IP1, NUAK1, ADAR, KDM6B, CTSS, EFNA1, MAP2K3, RHOF, JMJD6, HDAC9, TIAM2, ESM1, ACTG1, KLF10, ENO3, BTG2, ADORA2B, PDE4B, RNF207, OAT, CYP24A1, SERPINB2, DARS1, CANT1, RCVRN, SLC50A1, TNFSF9, ATP11C, ICAM4, EGR3, NABP1, ANKRD33B, B2M, PTGFR, MAPK6, BACH1, BHLHE41, BID, ATG7, C9, TNFRSF18, MARCHF3, IGFBP3, DEPP1, EBI3, RAB5B, XBP1, ABL2, TUBB6, MACC1, GPATCH2L, MIDEAS, MOB3C, DMXL2, PTP4A2, SLC39A8, UNC5B, PTX3, ATP8B1, CKAP2L, PKM, PTGES, ARL6IP5, BDKRB1, NFKBIA, DRAM1, FOSB, INF2, SEC22B, HRH1, STARD10, HNF1B, NEDD4L, RIPOR1, CSF2, MISP, PPP1R18, IRF1, ARHGAP31, ARHGAP42, SYNJ2, AKAP13, HDGF, MEX3B, TMEM200B, THSD1, PARP1, CXCL5, PKN2, STX12, SMOX, PATL1, RANGAP1, RAB34, SMURF2, SDC4, GPR108, NRP2, OGT, UBQLN4, SLC25A12, SECTM1, NFKB1, ZMIZ2, PIM3, PSME2, TRAF1, OPTN, TSPAN2, ILK, TNFAIP6, SLC7A5, CXCL10, CSF1, DNAJA1, MMP3, ZBED11, CXCL6, AJAP1, VPS37C, ZNRF2, ECE1, IER3, TIPRL, LIMD1, UBP1, IL1RAP, MAMLD1, NAT14, SALL4, NFKBIZ, NEK7, EGLN1, C3, UBASH3A, TJP2, HYI, SERPINB3, ACAT2, ENO1, TCF4, SLC31A2, ZNF670, FMNL1, FLOT1, KRTAP2-3, MSANTD3-TMEFF1, PFDN1, COTL1, TWIST1, BAZ1A, TRAF4, OLFM2, HELB, FBXL5, COL15A1, LAMB3, IL1B, MISFA, EGFL6, GRAMD1A, ADORA2A, DOCK4, ATP13A3, SBNO2, SCTR, RALA, EDNRA, BMAL2, ATP2B1, HK2, PIM1, MEAK7, TNF, HORMAD2, SCARF2, SLC35G1, GPR137, RAB32, SERPINB8, TMCC2, ABCA1, FGF5, TRIM37, SLC6A2, CALD1, TNFSF8, CD47, RUNX1, AMOTL2, CYFIP1, GATA6, HES4, CHST11, SLC5A2, DLG1, TWIST2, CHMP4B, HLA-F, SREBF1, ADAM12, RASA2, NKX3-1, DBI, HINT3, CNOT12, FER, GYPC, PPP2R2B, GNL1, GLIS2, INHBA, NCR3LG1, INSIG1, BUD31, ALS2CL, USP10, SELENOK, CSRP1, SLAIN2, DDAH1, PLEK2, DDX21, BCL3, SLC9A8, HAPSTR1, RNF144B, E2F7, TNFRSF10B, TRAF3, TNFAIP8, C21orf91, RAB9A, RAB27A, KYNU, CGN, NFE2L3, ELF3, EXTL2, GLIPR1, MSANTD3, ELOVL5, IFNGR2, EGR4, CCSER2, CFB, FAM20C, RBMXL1, LACC1, CXCL8, SERPINA3, NUAK2, WFDC3, KYAT3, TRIM25, PBX4, GPBAR1, FBXO48, ARHGEF2, DDX3Y, CYB561, UAP1, LRRC1, EFNB2, MGAM, ZC3H12A, KMT2E, CRIM1, STX1B, SHB, P3H2, TNFAIP1, CCNL1, MMP25, TMIE, PLLP, LSR, COL4A1, STK40, TRIM47, PPP1R15A, TUFT1, NIPAL4, DIABLO, ZNF267, VIM, ELAPOR1, CLDN1, CPA4, MEOX1, GORAB, MAP3K7CL, NFE2L2, DUSP16, TMEM95, ATP6V1B2, ZNF140, FGF2, PIK3CD, DPY19L2, PPARD, NIPAL1, SAMD4A, HSPG2, LRRC49, ROBO4, CYTH1, FMNL3, ABCF1, MYH11, ARL8B, FTH1, MAP4K4, AGRN, RAPGEF4, TBC1D2B, TP53BP2, DOCK2, ATP1B1, STK38L, BCL2A1, EFHD2, DUSP8, DIAPH3, TBK1, HLA-B, MCUR1, ZNF620, IRAK2, MEGF6, ACKR3, CDKN1B, IKBKE, SERPINA6, COL5A2, CEP135, PPIF, MYH9, GCNT2, TAB2, CA13, CCL20, ANLN, FAM171A1, GIMD1, MTMR1, KCTD19, STAT6, MALT1, GYS1, SPECC1, NMNAT2, IGFL1, TNFRSF10D, TGFBI, SLC35B2, ZBTB21, GBP1, CCL2, HK1, YWHAG, SOX7, ZBTB10, CD34, CHI3L1, CD58, OR51B5, APLF, PLK2, ICAM5, LRP12, ALDH4A1, PRNP, PAPSS2, ARID5A, SERPINA1, GPRC5A, OTUD4, POLR1H, MFHAS1, IL18R1, MARCKS, COL4A2, TMSB15B, TMEFF1, ITPR2, GRB10, BIRC3, PLXNB2, CYLD, SLCO3A1, HOATZ, SLC12A7, SGPL1, AMPD3, SEC24A, CD82, TBC1D22B, GPR37L1, CTRC, PIK3R5, ANXA7, SLC2A6, EPPK1, C12orf75, PLEKHA4, DNAH17, PPP3CC, G0S2, OSER1, PIEZO1, SRPK1, MID1, ZNF823, VEPH1, PTPN2, NFATC1, GFRA1, LMO4, KCTD11, SLC30A7, MSN, TAPBP, AKR1B1, ADM, AKT1S1, C2CD2, NRIP3, MRPL24, PISD, CD70, ARL14, CXCL2, ZBTB22, ISG15, TANK, CCDC9B, SWAP70, GEM, BAHCC1, GSK3B, STX10, APOLD1, SLC25A37, MMP20, PLA2G4C, DTX2, AP1AR, IL1A, LZTS3, HAND1, ABAT, TFE3, HMSD, ARL5B, CD276, RELT, SDF4, IL2RA, NIBAN1, CAPN2, MAP3K8, ANTXR2, C11orf86, MAP3K11, IRGQ, CSRNP1, SERPINE2, EPB41L2, KRT33B, VXN, TMEM63B, ARF1, CEP350, ASB2, SSH1, RIPK2, EPG5, ECT2, C11orf68, PLEKHG3, CD9, TRIO, NHS, CACNG8, TICAM1, SLC25A25, RIGI, RASSF3, CFLAR, WTAP, PVR, TATDN2, SMAD3, GFPT2, VSTM1, TNFRSF9, MTURN, IL6, KIRREL1, RBM47, TRIP10, PPP4R4, RAP2C, GOLIM4, LIMA1, POU2F2, CYB5A, SMAD1, REPIN1, IER2, GCNT4, HIVEP1, TMEM273, CAPSL, ADGRG1, CD274, TMBIM1, LDLR, MEST, CDK2, MEFV, DSE, ANXA5, TNC, BTBD19, PPP1R15B, STAT5A, EXOC3L4, CXCL1, KIAA1217, KCNJ15, NNMT, PTPRO, PLOD2, PDE1C, SMAD7, JUN, XPO6, UGDH, TMOD3, ADSS2, ABTB2, LYRM4, IL32, NCEH1, COL7A1, GABARAPL2, RND3, SLC11A2, TP63, GBP3, PSEN1, HLA-E, LOXL2, TAF4B, RAC1, HLA-A, MMP12, LHFPL6, TM4SF1, CDKN2B, RRAD, USP12, NFKBIE, ERN1, PRMT2IP, TGFBR1, SLC35H1, NGF, TRIB1, HERC4, SIX5, P3R3URF-PIK3R3, TSPAN31, ABCA5, IFFO2, LGALS1, NLRP3, NAB1, PTPRK, SIRPB1, PGM2, TMEM217, NPTN, KRT17, ETS1, C18orf63, ZSWIM4, CPEB2, FIBP, BTD, CHRDL2, SPHK1, CD2AP, DUSP14, EXT1, DAB2, ELF4, RNF11, CCDC71L, RELA, TGFA, HIBADH, UTS2B, RAB30, WBP2, TNFAIP3, LRRN3, URGCP-MRPS24, CTSB, URGCP, SAT1, RIPK1, RHBDF1, EREG, OSMR, SYCP2L, STOML1, PQBP1, GPX4, VCAM1, USP43, UXS1, ZHX2, TNFAIP2, NUP58, IPPK, ANXA3, ANKLE2, INTS6L, PRDM8, NINJ1, MAFK, BAMBI, JUNB, ETV6, PARVA, ETS2, IL7R, LRRC17, DUSP3, NFKB2, APOBEC3A_B, COL27A1, ALPK2, HSPA12A, FAM241A, EDN1, TMEM52B, ADAM9, C1QTNF1, NAMPT, EMP3, ERBIN, ZC3H7B, CAVIN1, PI3, CHD4, MRGPRX3, PLXNC1, SGPP2, QKI, EGFR, KBTBD7, SPAG9, ETHE1, TPM1, ELOVL7, KLHL42, PPID, AMIGO2, ADAMTS1, NCOA7, TMEM72
Column: 41467_2025_57693_MOESM7_ESM.xlsx-Trunc_TNFdex-veh_Down_padj_0_05-GeneID

Paper: PMC11958640 (part 2 of 2)
